Paper: PMC12323120
Gene lists read by software from the paper's tables and supplementary files (Rummagene). Names were converted to human gene symbols, whatever the organism studied; row order is not kept.

Column: 40104_2025_1247_MOESM2_ESM.docx-0-Gene
Genes (10): ANGPT1 ANGPT2 FGF2 IGF2 MMP2 MMP9 NANOG POU5F1 SOX2 VEGFA

Column: 40104_2025_1247_MOESM3_ESM.docx-0-Antibody
Genes (10): ANGPT1 CD81 CD9 FGF2 GAPDH MMP2 NANOG SOX2 TSG101 VEGFA
